Paper: PMC11283475
Source: Rummagene, which extracts columns of genes from supplementary tables. Genes are given as human symbols even where the study used another organism, and not in the table's order.

Column: 41598_2024_Article_66899.nxml-Table_2-Gene_symbol
Genes (19): ANXA6, ATP13A5, ATP9A, BLNK, C1orf21, CATIP, CPLX4, DIPK1B, DNAJC6, KCNC1, MGAT5B, MYOM2, OR5H15, OSBPL10, PLEKHA7, SEMA4B, SHLD2, YPEL1, ZFP3

Column: 41598_2024_Article_66899.nxml-Table_3-Gene_symbol
Genes (20): ANKRD27, ATP11A, B4GALT6, BMP7, CETP, CLDN4, DOCK10, FAM120B, FMN2, IKZF5, LRRC20, LRRC27, PCDHA10, PHF21B, PPM1H, SIAH3, SND1, SULT1A1, TNIK, UST

Column: 41598_2024_Article_66899.nxml-Table_7-Upstream_regulators
Genes (18): ABCB6, ACOT8, ARF4, CDH3, CYP2E1, DDX28, EGLN2, EHD2, H2BC17, HOXC11, HTR2B, LPA, NOX1, OTUD6B, P4HTM, RARRES1, TCF4, USP33

Column: 41598_2024_Article_66899.nxml-Table_7-Molecules_involved
Genes (8): CAT, CAVIN1, CD80, CLDN4, EPAS1, GRK5, PAWR, SERPINB2
